Paper: PMC11743721
Source: Rummagene, which extracts columns of genes from supplementary tables. Genes are given as human symbols even where the study used another organism, and not in the table's order.

Column: fncel-18-1486315.nxml-Table_3-Category
Genes (6): GRIA2, GRIA3, GRIA4, GRIN1, SLC12A2, SLC1A2
